Paper: PMC9898569
Source: Rummagene, which extracts columns of genes from supplementary tables. Genes are given as human symbols even where the study used another organism, and not in the table's order.

Column: 41467_2023_36193_MOESM7_ESM.xlsx-Figure_1A-Figure_1A
Genes (8): B3GAT1, CD226, CD69, CD96, KLRC1, KLRG1, KLRK1, NCR3
